Paper: PMC6759764 (part 1 of 2)
Gene lists read by software from the paper's tables and supplementary files (Rummagene). Names were converted to human gene symbols, whatever the organism studied; row order is not kept.

Column: mBio.02016-19-st001.xlsx-98-100-3DI_Vs_98-100-3D_x1_p_0-GeneSymbol
Genes (666): ABCB10, ACAD10, ACSL4, ACTR5, ACY1, ADAM22, ADAMTSL1, ADAMTSL4, ADD3, ADRM1, AGPAT3, AGTRAP, AIDA, AIRE, AK2, ALB, ALG1, AMIGO2, ANKRD29, ANXA2, AP1AR, APAF1, APLNR, APOA4, APOBEC3A, APOBEC3C, APOBEC3F, APOL2, APOL4, AQP12A, ARB2A, ARHGAP12, ARHGAP33, ARHGEF35, ARHGEF37, ARID3B, ARIH1, ARL17A, ARMC10, ARPC4-TTLL3, ARSB, ATF5, ATF7IP, ATG16L2, ATG4A, ATIC, ATOSB, ATP13A2, ATP5MK, ATRN, ATXN2, AUTS2, AXL, B4GALT5, BAALC, BANP, BASP1, BATF2, BCAP31, BCAS4, BCL11A, BCL2L11, BCLAF1, BHLHE23, BLZF1, BORCS8, BPNT2, BTBD9, C12orf43, C1QBP, C1R, CABLES2, CACNB1, CALML6, CAMK1D, CAMK2D, CBX5, CCDC167, CCDC50, CCDC82, CCL2, CCL25, CCNB3, CCNG2, CCNT2, CCT6A, CCT7, CD19, CD38, CD40, CD47, CDC42, CDH12, CDHR1, CDHR2, CDHR4, CDK4, CDKL1, CDKN1B, CDX1, CENPL, CEP164, CEP19, CEP44, CEP95, CFL2, CHD2, CHIA, CHMP4A, CIRBP, CKAP2, CLEC4F, CLEC7A, CLIC4, CLK3, CLSPN, CMA1, CMC2, COMMD1, COPZ2, COQ5, COX6B2, COX7A2, CPLANE2, CRTC2, CSF1R, CTAGE15, CTRB2, CUEDC2, CXCR4, CXCR5, CYP3A7, CYP4V2, DALRD3, DBF4B, DBNDD1, DDX60L, DEF8, DESI2, DHX37, DISC1, DLK1, DMXL2, DNMT3A, DPEP2, DRICH1, DSP, DTX3L, DUSP22, DUT, DYNLT1, EAF1, EBLN2, EBP, ECD, ECI2, EDEM3, EFNA1, EFNA2, EHD4, EIF3L, EIF4EBP2, ELAC1, ELAC2, ELFN2, ELL2, ELMOD2, EMC4, EMC8, EN2, ENDOD1, ENKD1, ENOPH1, ENTPD5, ENTPD6, EOLA2, EPRS1, EPSTI1, ERCC6L2, ESAM, EVI5, EXT2, FAM107B, FAM117B, FAM133B, FAM185A, FAM241A, FAM50A, FANCA, FAS, FBXO46, FBXO6, FBXW10B, FCAR, FCHO2, FCRLA, FCRLB, FDX2, FGD4, FKBP1A, FKBP3, FNBP1, FOSL2, FOXP1, FYN, G6PD, GALM, GALNT17, GAS1, GBA1, GBP1, GCH1, GCNT3, GEMIN7, GHRL, GIGYF1, GJB2, GNG2, GNG5, GOLGA6L9, GOLM1, GOLT1A, GPALPP1, GPATCH1, GPBAR1, GPC2, GREB1, GRIK3, GRINA, GSTO1, GTF2H1, GTPBP1, GTPBP2, GUCA1B, H1-4, H2AZ1, H4C2, H4C4, HACD4, HBB, HCCS, HERC5, HESX1, HLA-DPB1, HLTF, HLX, HMBOX1, HNRNPA3, HNRNPDL, HNRNPH3, HP1BP3, HPS5, HRAS, HSD17B14, HSPA1A, HSPA4, HSPB6, IDH1, IDNK, IFI27, IFI6, IFT80, IL19, ING1, ING5, INTS12, INTS13, IPMK, IQCF2, IRF7, IRF9, ISG15, ISG20, ITPA, JMJD7-PLA2G4B, KANSL1, KDM4D, KDSR, KIF15, KIFBP, KIR2DL5A, KLHL24, KLHL35, KLRF1, KMT2E, KNTC1, KRAS, LARGE2, LCE3A, LHX5, LIMA1, LMAN1, LTC4S, LUC7L2, LYSMD4, MACIR, MAD2L2, MADCAM1, MAN1A2, MAPRE1, MARCKSL1, MAST2, MASTL, MBTPS2, MCM2, MCOLN3, MCTS1, MECP2, MED28, MEMO1, MEX3B, MFN1, MIER1, MIMS1, MMP17, MMS22L, MND1, MOCS2, MOV10, MPDU1, MPIG6B, MR1, MRNIP, MRPL16, MRPL18, MRPL23, MRPL52, MRPS14, MRPS18C, MRPS28, MTHFD1, MTMR12, MTR, MTRFR, MUL1, MX1, MX2, MXD4, MXRA7, MYOF, NAIF1, NDUFB2, NDUFS6, NDUFV3, NEDD4L, NEDD8, NEURL3, NEXN, NHERF2, NID2, NIN, NIPBL, NIPSNAP3A, NIT2, NKG7, NLRP12, NMT1, NOD2, NOSIP, NUCB1, NUDT16L1, NUFIP2, OAS1, OAS3, OASL, OGFRL1, OR2C1, OR51D1, OR51G1, OTOP1, PABPC3, PACRGL, PACSIN2, PAPLN, PARP12, PARP14, PARPBP, PATL1, PAXBP1, PCM1, PCNX3, PDE4DIP, PDGFA, PDK4, PDXK, PDZD7, PELI2, PELO, PGM2, PHACTR4, PHB1, PHF11, PI4K2B, PIAS3, PIGL, PIWIL4, PLA2G10, PLA2G12A, PLA2G1B, PLA2G4A, PLCB1, PLEKHA7, PLEKHA8, PLEKHG6, PLEKHN1, PLPPR2, PLSCR1, PML, PNPT1, POC1B, POLDIP2, POMT2, POU6F1, PPFIBP1, PPM1K, PRDM11, PREPL, PREX1, PRIM1, PRL, PROSER3, PRP4K, PRPF38A, PRR12, PRR5L, PRSS3, PSG11, PSMB5, PSMB7, PSMC4, PSME2, PSMF1, PSORS1C2, PTBP2, PTCD2, PTGR3, PTMA, PTN, PTP4A1, PTPMT1, PTPN22, PTPRN, PTRHD1, PTX3, QPRT, RAB2B, RAB4A, RABGAP1L, RAD51, RANBP17, RASL11A, RBAK, RBBP4, RBM17, RBM27, RBM33, RBM43, RCL1, RCOR3, RGS2, RGS5, RHCE, RMP64, RNASE2, RNF213, RNF31, RPAP3, RPGR, RPL21, RPL7, RPS15A, RPS27, RSL24D1, RSPH14, RUBCN, RWDD4, RXRA, S100A6, SASH3, SCGB2B2, SCUBE3, SDHD, SEC63, SELENOM, SEMA4C, SENP5, SENP8, SERF2, SETDB1, SEZ6L, SFMBT2, SFT2D2, SFXN4, SGIP1, SHISA5, SHPRH, SIDT2, SIGLEC10, SIRAL1, SLC11A2, SLC1A7, SLC22A11, SLC25A26, SLC25A28, SLC29A2, SLC29A4, SLC41A3, SLC4A7, SLC7A1, SLC7A7, SLC8B1, SLF1, SLFN12, SLIRP, SMARCC1, SMC1A, SMCO4, SMIM19, SMOX, SMPD2, SNAPC4, SNX12, SNX2, SNX8, SP110, SPACA9, SPACDR, SPDYE2, SPDYE5, SPPL2A, SPRED1, SPRTN, SPTLC1, SRC, SRP9, SRRD, SRRT, SRSF1, STAC, STARD4, STAT1, STAU2, STK32C, STRIP2, STT3B, STX3, SUMF2, SUSD2, SUZ12, SYN3, SYNJ2, SYT17, TAB3, TAF1, TAF5L, TARS2, TASOR, TCFL5, TDRD7, TFRC, THBS1, THPO, THRAP3, TIMD4, TIPE3, TM4SF5, TMCO4, TMEM150A, TMEM170A, TMEM170B, TMEM177, TMEM209, TMEM245, TMEM267, TMEM62, TMEM68, TMOD4, TNFSF10, TNFSF13B, TNNI3, TNS3, TOR3A, TP53BP1, TP53I11, TRAPPC3, TRIB1, TRIM21, TRIM42, TRIM52, TRIM56, TSHZ1, TSHZ2, TSPAN14, TTC28, TTC3, TUBB, TUT7, TWF1, TWSG1, TXLNG, TYW2, U2AF1, UBB, UBE2F, UBE2L6, UBE2Z, UBE4B, UBP1, UHRF1, UNC93A, UNKL, UPK1A, UPP1, UQCR10, USP26, USP27X, UTP11, UTS2R, VIM, VMA12, VOPP1, VPS29, WDR83, WDR90, WHRN, WIZ, WNT6, WRAP53, XAF1, XKR3, XRN1, YIF1B, YJU2B, YME1L1, YPEL5, YRDC, ZBED1, ZBED5, ZBTB11, ZC3H11A, ZC3HAV1, ZFAND4, ZFC3H1, ZHX2, ZMAT1, ZMYM2, ZMYM6, ZNF106, ZNF112, ZNF148, ZNF177, ZNF275, ZNF28, ZNF318, ZNF433, ZNF479, ZNF517, ZNF646, ZNF652, ZNF70, ZNF770, ZNF792, ZNF823, ZNG1E, ZRANB2, ZSCAN29

Column: mBio.02016-19-st001.xlsx-up-GeneSymbol
Genes (390): ABCB10, ACY1, ADAM22, ADAMTSL1, ADAMTSL4, ADRM1, AGPAT3, AGTRAP, AIDA, AK2, ALB, ALG1, AMIGO2, ANKRD29, ANXA2, AP1AR, APOBEC3A, APOBEC3C, APOBEC3F, APOL2, APOL4, AQP12A, ARHGEF37, ARMC10, ARSB, ATF5, ATIC, ATOSB, ATP13A2, ATP5MK, AXL, B4GALT5, BAALC, BATF2, BCAP31, BLZF1, BORCS8, BPNT2, C12orf43, C1QBP, C1R, CAMK1D, CAMK2D, CCDC167, CCDC50, CCL2, CCL25, CCNB3, CCT6A, CCT7, CD38, CD40, CD47, CDC42, CDHR4, CDK4, CDKL1, CDX1, CENPL, CEP164, CEP19, CHMP4A, CIRBP, CKAP2, CLEC4F, CLEC7A, CLIC4, CMC2, COMMD1, COPZ2, COQ5, COX7A2, CPLANE2, CTAGE15, CUEDC2, CYP4V2, DALRD3, DBF4B, DBNDD1, DDX60L, DEF8, DHX37, DISC1, DLK1, DNMT3A, DRICH1, DSP, DTX3L, DUSP22, DYNLT1, EAF1, EBP, ECD, ECI2, EFNA1, EHD4, ELAC1, ELAC2, EMC4, EMC8, ENDOD1, ENOPH1, ENTPD5, ENTPD6, EOLA2, EPRS1, EPSTI1, EXT2, FAM185A, FAM241A, FAM50A, FANCA, FAS, FBXO6, FBXW10B, FCRLA, FCRLB, FDX2, FKBP1A, FKBP3, G6PD, GALM, GALNT17, GBA1, GBP1, GCH1, GCNT3, GEMIN7, GNG5, GOLM1, GOLT1A, GPALPP1, GPBAR1, GREB1, GRIK3, GRINA, GSTO1, GTF2H1, GTPBP1, GTPBP2, GUCA1B, HACD4, HCCS, HERC5, HESX1, HLA-DPB1, HLX, HNRNPA3, HNRNPH3, HPS5, HRAS, HSD17B14, HSPA1A, HSPA4, IDH1, IDNK, IFI27, IFI6, IL19, INTS12, INTS13, IQCF2, IRF7, IRF9, ISG15, ISG20, ITPA, KDM4D, KDSR, KIFBP, KIR2DL5A, KLRF1, LIMA1, LMAN1, LYSMD4, MAD2L2, MADCAM1, MAPRE1, MAST2, MASTL, MBTPS2, MCOLN3, MCTS1, MEMO1, MFN1, MIER1, MOCS2, MOV10, MPDU1, MPIG6B, MR1, MRPL16, MRPL18, MRPL23, MRPL52, MRPS14, MRPS18C, MRPS28, MTHFD1, MUL1, MX1, MX2, MXRA7, MYOF, NDUFB2, NDUFS6, NDUFV3, NEDD8, NEURL3, NEXN, NHERF2, NIPSNAP3A, NIT2, NKG7, NLRP12, NMT1, NOD2, NOSIP, NUCB1, OAS1, OAS3, OASL, OGFRL1, OR2C1, OTOP1, PACSIN2, PAPLN, PARP12, PARP14, PATL1, PCNX3, PDGFA, PDXK, PDZD7, PELO, PGM2, PHACTR4, PHB1, PHF11, PI4K2B, PIWIL4, PLA2G10, PLA2G1B, PLA2G4A, PLEKHA7, PLEKHA8, PLEKHG6, PLEKHN1, PLPPR2, PLSCR1, PML, PNPT1, POLDIP2, PPFIBP1, PPM1K, PRDM11, PRIM1, PRSS3, PSMB5, PSMB7, PSMC4, PSME2, PSMF1, PTCD2, PTP4A1, PTPMT1, PTRHD1, PTX3, QPRT, RAB2B, RABGAP1L, RAD51, RANBP17, RBAK, RBM43, RGS5, RHCE, RNF213, RNF31, RPAP3, RSPH14, RUBCN, S100A6, SASH3, SCGB2B2, SCUBE3, SDHD, SERF2, SFMBT2, SFT2D2, SFXN4, SGIP1, SHISA5, SIDT2, SIGLEC10, SIRAL1, SLC11A2, SLC1A7, SLC25A28, SLC29A2, SLC29A4, SLC41A3, SLC7A1, SLC7A7, SLFN12, SLIRP, SMCO4, SMIM19, SMPD2, SNX12, SNX2, SNX8, SP110, SPPL2A, SPRED1, SPRTN, SPTLC1, SRC, SRRD, STAC, STARD4, STAT1, STAU2, STK32C, STRIP2, STX3, SUMF2, SUSD2, SYN3, SYNJ2, SYT17, TAF5L, TARS2, TDRD7, TIMD4, TIPE3, TM4SF5, TMCO4, TMEM150A, TMEM170A, TMEM177, TMEM267, TMEM62, TMEM68, TNFSF10, TNFSF13B, TNS3, TOR3A, TP53I11, TRAPPC3, TRIM21, TRIM56, TTC28, TUBB, TWF1, TYW2, UBB, UBE2F, UBE2L6, UBE2Z, UBP1, UHRF1, UNC93A, UNKL, UPK1A, UPP1, UQCR10, USP26, UTP11, VIM, VMA12, VOPP1, VPS29, WDR83, XAF1, XKR3, XRN1, YIF1B, YME1L1, YRDC, ZBED1, ZC3HAV1, ZFAND4, ZNF28, ZNF433, ZNF517, ZNF770, ZNF823, ZNG1E, ZSCAN29

Column: mBio.02016-19-st001.xlsx-down-GeneSymbol
Genes (276): ACAD10, ACSL4, ACTR5, ADD3, AIRE, APAF1, APLNR, APOA4, ARB2A, ARHGAP12, ARHGAP33, ARHGEF35, ARID3B, ARIH1, ARL17A, ARPC4-TTLL3, ATF7IP, ATG16L2, ATG4A, ATRN, ATXN2, AUTS2, BANP, BASP1, BCAS4, BCL11A, BCL2L11, BCLAF1, BHLHE23, BTBD9, CABLES2, CACNB1, CALML6, CBX5, CCDC82, CCNG2, CCNT2, CD19, CDH12, CDHR1, CDHR2, CDKN1B, CEP44, CEP95, CFL2, CHD2, CHIA, CLK3, CLSPN, CMA1, COX6B2, CRTC2, CSF1R, CTRB2, CXCR4, CXCR5, CYP3A7, DESI2, DMXL2, DPEP2, DUT, EBLN2, EDEM3, EFNA2, EIF3L, EIF4EBP2, ELFN2, ELL2, ELMOD2, EN2, ENKD1, ERCC6L2, ESAM, EVI5, FAM107B, FAM117B, FAM133B, FBXO46, FCAR, FCHO2, FGD4, FNBP1, FOSL2, FOXP1, FYN, GAS1, GHRL, GIGYF1, GJB2, GNG2, GOLGA6L9, GPATCH1, GPC2, H1-4, H2AZ1, H4C2, H4C4, HBB, HLTF, HMBOX1, HNRNPDL, HP1BP3, HSPB6, IFT80, ING1, ING5, IPMK, JMJD7-PLA2G4B, KANSL1, KIF15, KLHL24, KLHL35, KMT2E, KNTC1, KRAS, LARGE2, LCE3A, LHX5, LTC4S, LUC7L2, MACIR, MAN1A2, MARCKSL1, MCM2, MECP2, MED28, MEX3B, MIMS1, MMP17, MMS22L, MND1, MRNIP, MTMR12, MTR, MTRFR, MXD4, NAIF1, NEDD4L, NID2, NIN, NIPBL, NUDT16L1, NUFIP2, OR51D1, OR51G1, PABPC3, PACRGL, PARPBP, PAXBP1, PCM1, PDE4DIP, PDK4, PELI2, PIAS3, PIGL, PLA2G12A, PLCB1, POC1B, POMT2, POU6F1, PREPL, PREX1, PRL, PROSER3, PRP4K, PRPF38A, PRR12, PRR5L, PSG11, PSORS1C2, PTBP2, PTGR3, PTMA, PTN, PTPN22, PTPRN, RAB4A, RASL11A, RBBP4, RBM17, RBM27, RBM33, RCL1, RCOR3, RGS2, RMP64, RNASE2, RPGR, RPL21, RPL7, RPS15A, RPS27, RSL24D1, RWDD4, RXRA, SEC63, SELENOM, SEMA4C, SENP5, SENP8, SETDB1, SEZ6L, SHPRH, SLC22A11, SLC25A26, SLC4A7, SLC8B1, SLF1, SMARCC1, SMC1A, SMOX, SNAPC4, SPACA9, SPACDR, SPDYE2, SPDYE5, SRP9, SRRT, SRSF1, STT3B, SUZ12, TAB3, TAF1, TASOR, TCFL5, TFRC, THBS1, THPO, THRAP3, TMEM170B, TMEM209, TMEM245, TMOD4, TNNI3, TP53BP1, TRIB1, TRIM42, TRIM52, TSHZ1, TSHZ2, TSPAN14, TTC3, TUT7, TWSG1, TXLNG, U2AF1, UBE4B, USP27X, UTS2R, WDR90, WHRN, WIZ, WNT6, WRAP53, YJU2B, YPEL5, ZBED5, ZBTB11, ZC3H11A, ZFC3H1, ZHX2, ZMAT1, ZMYM2, ZMYM6, ZNF106, ZNF112, ZNF148, ZNF177, ZNF275, ZNF318, ZNF479, ZNF646, ZNF652, ZNF70, ZNF792, ZRANB2

Column: mBio.02016-19-st003.xlsx-VirInfKD2_vs_VirInfCtrl-SYMBOL
Genes (1113): A1CF, A3GALT2, ABCA2, ABCA9, ABCC11, ABCE1, ABCG1, ABHD10, ABHD12, ABLIM1, ABRACL, ACADVL, ACAP2, ACTR1B, ACY3, ACYP1, ADAM22, ADAM30, ADAP2, ADCY4, ADGRA3, ADGRG3, ADH7, ADNP, ADORA1, ADPRHL1, ADRM1, AEBP1, AFAP1, AFG3L2, AFTPH, AGAP6, AKR1E2, AKR7A2, ALAS1, ALB, ALDH3B1, ALDH4A1, ALDH5A1, ALG6, AMDHD1, AMER2, ANAPC1, ANG, ANGEL1, ANGEL2, ANKRD11, ANKRD26, ANKRD40, ANO9, ANXA1, AP3M1, APAF1, APOBEC3H, APOC1, AQP8, ARF4, ARFGEF2, ARFRP1, ARHGAP24, ARHGAP25, ARHGEF11, ARHGEF16, ARID4A, ARL14EP, ARL5B, ARPC2, ARPC4, ASAP1, ASB15, ASGR1, ASGR2, ASIC1, ASIC3, ASS1, ATAD1, ATG12, ATL2, ATMIN, ATOSB, ATP1B1, ATP4A, ATP5IF1, ATP5MG, ATP6V0A2, ATP6V1G2, ATP9A, ATRAID, ATXN10, AXIN2, B3GALNT1, B3GNT4, B4GALT1, BAIAP2L1, BBX, BCCIP, BDKRB1, BEX1, BLCAP, BLTP1, BMP1, BMP2, BMP8B, BMS1, BPIFC, BRD7, BRK1, BRMS1L, C11orf68, C16orf90, C17orf75, C19orf12, C19orf67, C1GALT1C1, C1QL4, C1QTNF1, C1orf54, C20orf141, C21orf91, C3orf52, C5orf46, CACNB2, CACNG5, CADM1, CALB2, CALU, CAMKK1, CAMSAP3, CAPN3, CAPN5, CAPS2, CAST, CBFB, CBLN3, CBR3, CBS, CCDC12, CCDC181, CCDC191, CCDC198, CCDC34, CCDC40, CCDC81, CCDC97, CCL16, CCL19, CCL3, CCL3L1, CCL3L3, CCL5, CCM2, CCNB1, CCNB1IP1, CCND2, CCNG2, CCNK, CCNY, CCR4, CCS, CD164, CD226, CD3E, CD52, CD53, CD74, CD93, CDH2, CDHR2, CDK2, CDKL3, CDKN1A, CDKN1C, CDKN2D, CEACAM6, CEBPA, CEMP1, CENPF, CEP295, CFAP100, CFAP298, CFAP70, CFAP90, CFH, CFLAR, CGGBP1, CHD2, CHDH, CHIC1, CHIC2, CHMP6, CHRDL1, CHRM2, CHRNA1, CHST14, CHST4, CIART, CIDEB, CIDEC, CIMAP2, CIRBP, CLASP2, CLDN8, CLIC2, CLIC5, CLIP4, CLMP, CLPSL1, CLPX, CLTC, CMSS1, CNBP, CNGA3, CNKSR3, CNTN1, COL16A1, COLGALT1, COPRS, COQ3, COX15, COX16, COX18, COXFA4L3, CPNE9, CPVL, CRACD, CRB1, CREG1, CRISP3, CRTC3, CRYBA1, CSMD3, CSNK1A1, CSNK1D, CSNK2A2, CSPG4, CSRNP2, CST5, CTBS, CTC1, CTNS, CTR9, CTRC, CTRL, CTSC, CTSE, CTSO, CTXN1, CYP51A1, DCAF11, DCAF13, DCUN1D5, DDX11, DDX55, DEFA5, DENND2B, DENND5A, DEXI, DGKA, DKK3, DMAP1, DMKN, DMRTB1, DNAAF3, DNAAF9, DNAJB5, DNAJC18, DNM1L, DNMT3B, DNPEP, DOCK11, DOK2, DPP8, DPY19L1, DPYSL3, DTNA, DUSP1, DUSP18, DVL2, DYRK2, EAF1, EBF1, EDA2R, EEF1A1, EEF1AKMT1, EEF1AKMT3, EFCAB6, EFNA4, EGR1, EIF1, EIF2AK3, EIF5B, ELOVL6, ELP5, ELP6, EMP1, EMP2, ENSA, ENTR1, EOLA1, EOLA2, EPN2, EPOR, ERBB2, ERC1, ERMP1, ERN1, ERP29, ESF1, ETV5, EWSR1, EXOC1, EXOC5, EXOSC1, EXOSC9, EXT2, EXTL2, EYA4, EZH2, F12, FAAH, FADS6, FAM117B, FAM124A, FAM131B, FAM163A, FAM168B, FAM234A, FAM32A, FAM8A1, FBLIM1, FBLN1, FBXL13, FBXO21, FBXO38, FBXO4, FBXO7, FBXO8, FBXW8, FCGR2A, FCRL4, FCRL5, FER1L5, FGF17, FGFR3, FGL1, FGR, FH, FITM2, FKBP4, FLRT3, FNDC1, FOXD4, FOXD4L1, FOXL2, FOXO1, FOXP1, FOXR1, FRMPD2, FTSJ3, FUCA2, FZR1, GAB3, GABARAPL2, GABPB1, GABPB2, GABRA1, GABRB2, GABRR2, GAD1, GADD45A, GAGE12H, GALE, GALR2, GALT, GAR1, GCOM1, GDA, GFRA1, GGCT, GGPS1, GH2, GJC1, GLIPR2, GLMP, GLT8D1, GLTP, GML, GMNN, GNB5, GNL2, GNRH1, GP6, GPATCH2, GPKOW, GPR137B, GPR183, GPR37L1, GPSM3, GRAMD1A, GRAMD2A, GRB10, GRINA, GRTP1, GRXCR1, GTF3C2, GUCA1C, GUCY1A1, GYG1, GZF1, H1-4, H3C7, H4C1, H4C4, HCAR3, HDAC1, HECTD3, HELZ, HIF1AN, HINFP, HIVEP2, HLA-B, HLA-C, HLA-F, HMBS, HMGB1, HNRNPAB, HNRNPD, HNRNPDL, HNRNPU, HOMER2, HOXC12, HOXC9, HPF1, HPSE, HSD17B12, HSD17B6, HSDL2, HSPA4, HSPE1, HTR4, HTRA2, HYDIN, IARS2, IBTK, IER5, IFI27, IFITM1, IFT88, IGSF9B, IL17RB, IL18BP, IL1R2, IL27RA, IL32, IL36G, IL4I1, IL4R, ILK, ING2, INPP5K, INTS11, INTS3, IQGAP1, IQUB, IRAG1, IRAK1, IRF2BPL, IRF9, ITGB1, ITK, ITM2A, IVNS1ABP, JAKMIP1, KASH5, KAT5, KBTBD4, KCNA5, KCNG1, KCNH3, KCNK4, KCNMB4, KHSRP, KIAA0513, KIAA1210, KIAA1328, KIF11, KL, KLC1, KLF17, KLHL9, KLK5, KLRF1, KPNA7, KPRP, KRT79, KRTAP20-3, L3MBTL2, L3MBTL3, LAMA1, LAMB3, LAMP2, LAMTOR3, LARGE2, LARP6, LAT, LAX1, LCE5A, LCK, LCLAT1, LCN10, LEPROTL1, LFNG, LIG3, LILRB2, LIPH, LLPH, LMO3, LOC728743, LOXL4, LPA, LPCAT1, LPCAT4, LPP, LRFN2, LRRC42, LRRC61, LRRN2, LRRN4, LSM11, LTA, LY6G6F, LY6H, LYPD3, LYZL1, M1AP, MAEA, MAFG, MAGEA4, MAGEB1, MAGEB18, MAGEB6, MAN2A1, MAP2K3, MAP2K4, MAP2K5, MAP3K14, MAP3K8, MAP4K3, MAP4K4, MATK, MATN3, MB, MB21D2, MBD3L1, MCUB, MDK, MED7, MEF2A, MEIOB, METAP1D, METTL13, METTL17, METTL27, MFAP4, MID2, MIEF2, MIER1, MITF, MLKL, MLLT11, MOBP, MOCS3, MON2, MPDZ, MPHOSPH10, MROH8, MRPL33, MRPS11, MS4A13, MSH2, MSN, MT1G, MTMR14, MTMR2, MTMR4, MTRF1L, MTUS2, MUSTN1, MUTYH, MXI1, MYO18A, MZT2A, NAT10, NBEAL1, NBPF15, NCCRP1, NDUFA1, NDUFB6, NDUFS2, NECAB1, NEIL2, NEK1, NENF, NEU1, NFAT5, NFATC2, NFATC2IP, NFE2L3, NFKBIA, NGLY1, NINJ1, NIP7, NKIRAS2, NLRP7, NME7, NOBOX, NOL12, NOMO2, NOTCH4, NOXO1, NPFFR2, NPS, NSFL1C, NSMAF, NT5DC3, NTF4, NUB1, NUDT18, NUDT22, NUDT9, NUFIP1, NYAP2, NYX, OAS2, OASL, OCIAD2, OFD1, OGFOD1, ONECUT1, OR2B11, OR2T33, OR4D9, OR4L1, OR52B4, OR52B6, OR52I2, OR5M8, OR5P3, OR7D4, OSBPL9, OSR2, OSTC, OSTM1, P4HA2, PABIR1, PABPC1, PABPC1L, PABPC4L, PACRG, PADI3, PAGR1, PAIP1, PANX1, PAQR7, PARN, PARP1, PARP16, PARP6, PARP9, PARPBP, PATJ, PAXX, PCCB, PCDH11Y, PCDHA1, PCDHGA9, PCGF2, PCOLCE2, PCSK1N, PDCD10, PDCD2, PDCD5, PDE4B, PDIA4, PDLIM1, PELO, PERP, PEX19, PEX6, PGLYRP3, PGM5, PHF1, PHF14, PHF6, PHGDH, PHKG1, PHKG2, PHLDA1, PIAS1, PICALM, PIGO, PIGT, PIGV, PIK3IP1, PIK3R1, PIK3R4, PILRB, PIM2, PIP5K1C, PIPOX, PITPNA, PITRM1, PKMYT1, PLA1A, PLA2G6, PLAUR, PLCG2, PLEK, PLEK2, PLEKHA5, PLEKHA7, PLEKHG4, PLEKHS1, PLRG1, PLS3, PNISR, POC5, POGLUT1, POGZ, POLD4, POLR1B, POLR2A, POMP, PON3, POTEE, PPARD, PPFIA1, PPFIA4, PPL, PPM1B, PPP2R2D, PPP2R5A, PPP2R5B, PPP4R3C, PRADC1, PRDM16, PRDX6, PRKAB1, PRKAG1, PRKCA, PRKD1, PRMT2, PRMT6, PROM1, PROSER1, PRPH, PRR14, PRY, PSAT1, PSMF1, PTCD1, PTCH2, PTK2B, PTPN14, PTPRA, PTPRR, PTTG2, PVR, PWP1, PYM1, QNG1, RAB11FIP3, RAB24, RAB27A, RAB37, RAB5B, RAB6B, RAB7A, RAB8A, RACGAP1, RAD1, RADX, RAG2, RALY, RANGRF, RAPH1, RASSF1, RBBP8, RBM12B, RBM23, RBM27, RBM6, RCCD1, RECQL5, REM2, REPS2, RFC5, RGS12, RHBDF2, RIC8A, RIPK3, RLBP1, RMC1, RNF115, RNF135, RNF167, RNF185, RNF38, RNF39, RNF5, RNF7, RNGTT, RNH1, RO60, ROM1, ROR1, RORA, RORB, RPE, RPL10L, RPL11, RPL39L, RPN1, RPP40, RPS3, RS1, RSAD1, RSF1, RSPO2, RTKN2, RTL8B, RTN4, RWDD4, RXRG, S100A10, S100A14, S100PBP, SAMD4B, SASH3, SAXO4, SBK1, SCARA3, SCG5, SEC14L1, SEMG2, SERAC1, SERF2, SERPINC1, SERTAD3, SESN3, SETD4, SFN, SFPQ, SFR1, SGCD, SGSM1, SGTB, SH2B1, SH2D1B, SH3TC2, SHCBP1, SHMT1, SHOC1, SIM1, SIN3A, SIRPA, SIX2, SIX3, SKA2, SLC22A23, SLC25A20, SLC25A38, SLC25A53, SLC26A7, SLC27A5, SLC27A6, SLC30A7, SLC33A2, SLC35F5, SLC35G1, SLC38A7, SLC39A8, SLC43A2, SLC44A1, SLC44A5, SLC48A1, SLC4A5, SLC61A1, SLC6A9, SLCO1A2, SLFN11, SLITRK1, SMAD1, SMAP1, SMARCC2, SMG5, SNAI2, SNAP25, SNRNP40, SNRPB, SNUPN, SNX3, SNX6, SOD2, SOWAHC, SOX1, SPAG9, SPANXN5, SPAST, SPG7, SPIN3, SPINK7, SPMAP2, SPNS1, SPPL2B, SPRY1, SPRY4, SQOR, SRSF9, SS18L1, SSBP3, SSRP1, SSTR4, STAMBP, STARD13, STAT4, STING1, STK11, STK38L, STK39, STKLD1, STPG3, STRIP1, STX5, STX7, STYXL1, SUGP2, SUMF2, SUMO1, SUOX, SUPT4H1, SUSD2, SV2B, SVOP, SYCE1, TADA3, TAF9, TAOK2, TARS1, TAS2R39, TBC1D28, TBC1D3G, TBCCD1, TCAF2, TCERG1, TCP11L1, TCTN3, TDO2, TENM4, TEX11, TEX30, TFAP2E, TFDP1, TGIF1, TGM6, THADA, THEM6, THRA, THY1, TIMD4, TIPRL, TLNRD1, TM4SF18, TM9SF1, TM9SF3, TMCO1, TMCO2, TMEM196, TMEM203, TMEM209, TMEM217, TMEM45A, TMEM59L, TMEM80, TMEM98, TMUB2, TMX4, TNF, TNFRSF10A, TNFRSF21, TNIP3, TNRC18, TOB2, TOR1B, TOX2, TPD52L3, TPR, TPST2, TRADD, TRAF1, TRAF3IP2, TRAPPC11, TRHR, TRIM15, TRIM38, TRIM41, TRIM5, TRIM69, TRIP10, TRIP4, TRO, TSBP1, TSC22D2, TSGA10, TSPAN18, TSPAN33, TSPO, TSPO2, TSR1, TTC5, TTC9C, TTK, TTLL3, TTN, TUBA1B, TVP23A, TYW1, U2AF1, UACA, UBA1, UBA52, UBD, UBE2L6, UBE3C, UBL3, UBL5, UBLCP1, UBN1, UBXN1, UEVLD, UFM1, UGGT1, UGT2B11, UNC119, UNC45A, UNC5B, UPRT, UQCC3, USF1, USP16, USP2, USP22, USP27X, USP7, VAMP1, VAMP5, VN1R1, VPS13A, VPS37D, VPS72, WASHC2C, WDFY1, WDR45, WDR87, WNT10A, WNT7B, WRN, WSB2, WWC1, XAF1, XAGE1B, XPO6, XRN2, YBEY, YIPF2, YKT6, YY1, ZBED4, ZBTB11, ZBTB20, ZBTB24, ZCWPW2, ZDHHC18, ZDHHC2, ZDHHC24, ZDHHC3, ZDHHC5, ZDHHC6, ZFP37, ZFR2, ZMYM5, ZNF148, ZNF277, ZNF284, ZNF334, ZNF428, ZNF440, ZNF473, ZNF513, ZNF572, ZNF580, ZNF583, ZNF587, ZNF599, ZNF618, ZNF654, ZNF680, ZNF76, ZNF783, ZNFX1, ZSCAN22, ZSWIM6, ZW10

Column: mBio.02016-19-st003.xlsx-VirInfKD2_vs_VirInfCtrl-ILMN_GENE
Genes (1050): A1CF, A3GALT2, ABCA2, ABCA9, ABCC11, ABCE1, ABCG1, ABHD10, ABHD12, ABLIM1, ACADVL, ACAP2, ACTR1B, ACY3, ACYP1, ADAM22, ADAM30, ADAP2, ADCY4, ADGRA3, ADGRG3, ADH7, ADNP, ADORA1, ADPRHL1, ADRM1, AEBP1, AFAP1, AFG3L2, AFTPH, AGAP6, AKR1E2, AKR7A2, ALAS1, ALB, ALDH3B1, ALDH4A1, ALDH5A1, ALG6, AMDHD1, AMER2, ANAPC1, ANG, ANGEL1, ANGEL2, ANKRD11, ANKRD26, ANKRD40, ANO9, ANXA1, AP3M1, APAF1, APOBEC3H, APOC1, AQP8, ARF4, ARFGEF2, ARFRP1, ARHGAP24, ARHGAP25, ARHGEF11, ARHGEF16, ARID4A, ARL5B, ARPC2, ARPC4, ASAP1, ASB15, ASGR1, ASGR2, ASIC1, ASIC3, ASS1, ATAD1, ATG12, ATL2, ATMIN, ATOSB, ATP1B1, ATP4A, ATP5IF1, ATP5MG, ATP6V0A2, ATP6V1G2, ATP9A, ATXN10, AXIN2, B3GALNT1, B3GNT4, B4GALT1, BAIAP2L1, BBX, BCCIP, BDKRB1, BEX1, BLCAP, BLTP1, BMP1, BMP2, BMP8B, BMS1, BPIFC, BRD7, BRMS1L, C1GALT1C1, C1QL4, C1QTNF1, CACNB2, CACNG5, CADM1, CALB2, CALU, CAMKK1, CAMSAP3, CAPN3, CAPN5, CAPS2, CAST, CBFB, CBLN3, CBR3, CBS, CCDC12, CCDC191, CCDC34, CCDC40, CCDC81, CCDC97, CCL16, CCL19, CCL3, CCL3L1, CCL3L3, CCL5, CCM2, CCNB1, CCNB1IP1, CCND2, CCNG2, CCNK, CCNY, CCR4, CCS, CD164, CD226, CD3E, CD52, CD53, CD74, CD93, CDH2, CDHR2, CDK2, CDKL3, CDKN1A, CDKN1C, CDKN2D, CEACAM6, CEBPA, CEMP1, CENPF, CEP295, CFAP100, CFAP70, CFH, CFLAR, CGGBP1, CHD2, CHDH, CHIC1, CHIC2, CHMP6, CHRDL1, CHRM2, CHRNA1, CHST14, CHST4, CIDEB, CIDEC, CIRBP, CLASP2, CLDN8, CLIC2, CLIC5, CLIP4, CLMP, CLPX, CLTC, CNBP, CNGA3, CNKSR3, CNTN1, COL16A1, COLGALT1, COQ3, COX15, COX18, CPNE9, CPVL, CRACD, CRB1, CREG1, CRISP3, CRTC3, CRYBA1, CSMD3, CSNK1A1, CSNK1D, CSNK2A2, CSPG4, CSRNP2, CST5, CTBS, CTNS, CTR9, CTRC, CTRL, CTSC, CTSE, CTSO, CTXN1, CYP51A1, DCAF11, DCAF13, DCUN1D5, DDX11, DDX55, DEFA5, DENND2B, DENND5A, DEXI, DGKA, DKK3, DMAP1, DMKN, DMRTB1, DNAJB5, DNAJC18, DNM1L, DNMT3B, DNPEP, DOCK11, DOK2, DPP8, DPY19L1, DPYSL3, DTNA, DUSP1, DUSP18, DVL2, DYRK2, EAF1, EBF1, EDA2R, EEF1A1, EEF1AKMT1, EEF1AKMT3, EFCAB6, EFNA4, EGR1, EIF1, EIF2AK3, EIF5B, ELOVL6, EMP1, EMP2, ENSA, ENTR1, EPN2, EPOR, ERBB2, ERC1, ERMP1, ERN1, ERP29, ESF1, ETV5, EWSR1, EXOC1, EXOC5, EXOSC1, EXOSC9, EXT2, EXTL2, EYA4, EZH2, F12, FAAH, FADS6, FAM117B, FAM124A, FAM131B, FAM163A, FAM168B, FAM234A, FAM32A, FAM8A1, FBLIM1, FBLN1, FBXL13, FBXO21, FBXO38, FBXO4, FBXO7, FBXO8, FBXW8, FCGR2A, FCRL4, FCRL5, FER1L5, FGF17, FGFR3, FGL1, FGR, FH, FITM2, FKBP4, FLRT3, FNDC1, FOXD4, FOXD4L1, FOXL2, FOXO1, FOXP1, FOXR1, FRMPD2, FTSJ3, FUCA2, FZR1, GAB3, GABARAPL2, GABPB1, GABPB2, GABRA1, GABRB2, GABRR2, GAD1, GADD45A, GAGE12H, GALE, GALR2, GALT, GAR1, GCOM1, GDA, GFRA1, GGCT, GGPS1, GH2, GJC1, GLIPR2, GLT8D1, GLTP, GML, GMNN, GNB5, GNL2, GNRH1, GP6, GPATCH2, GPKOW, GPR137B, GPR183, GPR37L1, GPSM3, GRAMD1A, GRAMD2A, GRB10, GRINA, GRTP1, GRXCR1, GTF3C2, GUCA1C, GUCY1A1, GYG1, GZF1, H1-4, H3C7, H4C1, H4C4, HCAR3, HDAC1, HECTD3, HELZ, HIF1AN, HINFP, HIVEP2, HLA-B, HLA-C, HLA-F, HMBS, HMGB1, HNRNPAB, HNRNPD, HNRNPDL, HNRNPU, HOMER2, HOXC12, HOXC9, HPSE, HSD17B12, HSD17B6, HSDL2, HSPA4, HSPE1, HTR4, HTRA2, HYDIN, IARS2, IBTK, IER5, IFI27, IFITM1, IFT88, IGSF9B, IL17RB, IL18BP, IL1R2, IL27RA, IL32, IL36G, IL4I1, IL4R, ILK, ING2, INPP5K, INTS11, INTS3, IQGAP1, IQUB, IRAG1, IRAK1, IRF9, ITGB1, ITK, ITM2A, IVNS1ABP, JAKMIP1, KASH5, KAT5, KBTBD4, KCNA5, KCNG1, KCNH3, KCNK4, KCNMB4, KHSRP, KIAA0513, KIAA1210, KIAA1328, KIF11, KL, KLC1, KLF17, KLHL9, KLK5, KLRF1, KPNA7, KPRP, KRT79, KRTAP20-3, L3MBTL2, L3MBTL3, LAMA1, LAMB3, LAMP2, LAMTOR3, LARGE2, LARP6, LAT, LAX1, LCE5A, LCK, LCLAT1, LCN10, LEPROTL1, LFNG, LIG3, LILRB2, LIPH, LMO3, LOC728743, LOXL4, LPA, LPCAT1, LPCAT4, LPP, LRFN2, LRRC42, LRRC61, LRRN2, LSM11, LTA, LY6G6F, LY6H, LYPD3, LYZL1, MAEA, MAFG, MAGEA4, MAGEB1, MAGEB18, MAGEB6, MAN2A1, MAP2K3, MAP2K4, MAP2K5, MAP3K14, MAP3K8, MAP4K3, MAP4K4, MATK, MATN3, MB, MBD3L1, MCUB, MDK, MED7, MEF2A, METAP1D, METTL13, METTL17, METTL27, MFAP4, MID2, MIEF2, MIER1, MITF, MLKL, MLLT11, MOBP, MOCS3, MON2, MPDZ, MPHOSPH10, MRPL33, MRPS11, MS4A13, MSH2, MSN, MT1G, MTMR14, MTMR2, MTMR4, MTRF1L, MTUS2, MUSTN1, MUTYH, MXI1, MYO18A, MZT2A, NAT10, NBEAL1, NBPF15, NCCRP1, NDUFA1, NDUFB6, NDUFS2, NECAB1, NEIL2, NEK1, NENF, NEU1, NFAT5, NFATC2, NFATC2IP, NFE2L3, NFKBIA, NGLY1, NINJ1, NIP7, NKIRAS2, NLRP7, NME7, NOBOX, NOL12, NOMO2, NOTCH4, NOXO1, NPFFR2, NPS, NSFL1C, NSMAF, NT5DC3, NTF4, NUB1, NUDT18, NUDT22, NUDT9, NUFIP1, NYAP2, NYX, OAS2, OASL, OCIAD2, OFD1, OGFOD1, ONECUT1, OR2B11, OR2T33, OR4D9, OR4L1, OR52B4, OR52B6, OR52I2, OR5M8, OR5P3, OR7D4, OSBPL9, OSR2, OSTC, OSTM1, P4HA2, PABIR1, PABPC1, PABPC1L, PABPC4L, PACRG, PADI3, PAIP1, PANX1, PAQR7, PARN, PARP1, PARP16, PARP6, PARP9, PATJ, PCCB, PCDH11Y, PCDHA1, PCDHGA9, PCGF2, PCOLCE2, PCSK1N, PDCD10, PDCD2, PDCD5, PDE4B, PDIA4, PDLIM1, PELO, PERP, PEX19, PEX6, PGLYRP3, PGM5, PHF1, PHF14, PHF6, PHGDH, PHKG1, PHKG2, PHLDA1, PIAS1, PICALM, PIGO, PIGT, PIGV, PIK3IP1, PIK3R1, PIK3R4, PILRB, PIM2, PIP5K1C, PIPOX, PITPNA, PITRM1, PKMYT1, PLA1A, PLA2G6, PLAUR, PLCG2, PLEK, PLEK2, PLEKHA5, PLEKHA7, PLEKHG4, PLRG1, PLS3, PNISR, POGLUT1, POGZ, POLD4, POLR1B, POLR2A, POMP, PON3, POTEE, PPARD, PPFIA1, PPFIA4, PPL, PPM1B, PPP2R2D, PPP2R5A, PPP2R5B, PPP4R3C, PRDM16, PRDX6, PRKAB1, PRKAG1, PRKCA, PRKD1, PRMT2, PRMT6, PROM1, PRPH, PRR14, PRY, PSAT1, PSMF1, PTCD1, PTCH2, PTK2B, PTPN14, PTPRA, PTPRR, PTTG2, PVR, PWP1, PYM1, RAB11FIP3, RAB24, RAB27A, RAB37, RAB5B, RAB6B, RAB7A, RAB8A, RACGAP1, RAD1, RAG2, RALY, RANGRF, RAPH1, RASSF1, RBBP8, RBM12B, RBM23, RBM27, RBM6, RCCD1, RECQL5, REM2, REPS2, RFC5, RGS12, RHBDF2, RIC8A, RIPK3, RLBP1, RNF115, RNF135, RNF167, RNF185, RNF38, RNF39, RNF5, RNF7, RNGTT, RNH1, RO60, ROM1, ROR1, RORA, RORB, RPE, RPL10L, RPL11, RPL39L, RPN1, RPP40, RPS3, RS1, RSAD1, RSF1, RSPO2, RTKN2, RTL8B, RTN4, RWDD4, RXRG, S100A10, S100A14, S100PBP, SAMD4B, SASH3, SBK1, SCARA3, SCG5, SEC14L1, SEMG2, SERAC1, SERF2, SERPINC1, SERTAD3, SESN3, SETD4, SFN, SFPQ, SGCD, SGSM1, SGTB, SH2B1, SH2D1B, SH3TC2, SHCBP1, SHMT1, SIM1, SIN3A, SIRPA, SIX2, SIX3, SKA2, SLC22A23, SLC25A20, SLC25A38, SLC25A53, SLC26A7, SLC27A5, SLC27A6, SLC30A7, SLC33A2, SLC35F5, SLC35G1, SLC38A7, SLC39A8, SLC43A2, SLC44A1, SLC44A5, SLC48A1, SLC4A5, SLC61A1, SLC6A9, SLCO1A2, SLFN11, SLITRK1, SMAD1, SMAP1, SMARCC2, SMG5, SNAI2, SNAP25, SNRNP40, SNRPB, SNUPN, SNX3, SNX6, SOD2, SOWAHC, SOX1, SPAG9, SPANXN5, SPAST, SPG7, SPIN3, SPINK7, SPMAP2, SPNS1, SPPL2B, SPRY1, SPRY4, SQOR, SRSF9, SS18L1, SSBP3, SSRP1, SSTR4, STAMBP, STARD13, STAT4, STING1, STK11, STK38L, STK39, STRIP1, STX5, STX7, STYXL1, SUGP2, SUMF2, SUMO1, SUOX, SUPT4H1, SUSD2, SV2B, SVOP, SYCE1, TADA3, TAF9, TAOK2, TARS1, TAS2R39, TBC1D28, TBC1D3G, TBCCD1, TCAF2, TCERG1, TCP11L1, TCTN3, TDO2, TENM4, TEX11, TFAP2E, TFDP1, TGIF1, TGM6, THADA, THRA, THY1, TIMD4, TIPRL, TLNRD1, TM4SF18, TM9SF1, TM9SF3, TMCO1, TMCO2, TMEM196, TMEM203, TMEM209, TMEM217, TMEM45A, TMEM80, TMEM98, TMUB2, TMX4, TNF, TNFRSF10A, TNFRSF21, TNIP3, TNRC18, TOB2, TOR1B, TOX2, TPD52L3, TPR, TPST2, TRADD, TRAF1, TRAF3IP2, TRHR, TRIM15, TRIM38, TRIM41, TRIM5, TRIM69, TRIP10, TRIP4, TRO, TSC22D2, TSGA10, TSPAN18, TSPAN33, TSPO, TSPO2, TSR1, TTC5, TTC9C, TTK, TTLL3, TTN, TUBA1B, TVP23A, TYW1, U2AF1, UACA, UBA1, UBA52, UBD, UBE2L6, UBE3C, UBL3, UBL5, UBLCP1, UBN1, UBXN1, UEVLD, UFM1, UGGT1, UGT2B11, UNC119, UNC45A, UNC5B, UPRT, USF1, USP16, USP2, USP22, USP27X, USP7, VAMP1, VAMP5, VN1R1, VPS13A, VPS37D, VPS72, WASHC2C, WDFY1, WDR45, WDR87, WNT10A, WNT7B, WRN, WSB2, WWC1, XAF1, XAGE1B, XPO6, XRN2, YIPF2, YKT6, YY1, ZBED4, ZBTB11, ZBTB20, ZBTB24, ZCWPW2, ZDHHC18, ZDHHC2, ZDHHC24, ZDHHC3, ZDHHC5, ZDHHC6, ZFP37, ZFR2, ZMYM5, ZNF148, ZNF277, ZNF284, ZNF334, ZNF428, ZNF440, ZNF473, ZNF513, ZNF572, ZNF580, ZNF583, ZNF587, ZNF599, ZNF618, ZNF654, ZNF680, ZNF76, ZNF783, ZNFX1, ZSCAN22, ZSWIM6, ZW10
